Gene lists read by software from the paper's tables and supplementary files (Rummagene). Names were converted to human gene symbols, whatever the organism studied; row order is not kept.

Genes (18): ABCA1, AGRP, ATP7B, DIO2, DKC1, EGFR, FSHR, GRN, HTR3A, MX1, NEIL2, NR3C1, PLTP, PROC, RB1, RET, SLC19A1, XRCC3
Column: gks1009.nxml--Gene
Caption: in the 5′-UTR that cause significant changes in RNA secondary structure with P value (**Table 2**)  Disease-associated SNPs in the 5′-UTR with significant effects on RNA structureABCA1AGRPALAS2aATP7BDIO2DKC1EGFRFSHRFTLaGRNHTR3ALDLRaMX1NEIL2NR3C1PLTPPROCRB1RETSLC19A1VEGFAaXRCC3

Paper: PMC3592397
